Source: Rummagene, which extracts columns of genes from supplementary tables. Genes are given as human symbols even where the study used another organism, and not in the table's order.

Genes (6): BCAS3, RIC8B, TNNI3K, PMVK, CMIP, WDR45B
Column: 13148_2015_73_MOESM8_ESM.xlsx-Additional_file_8-Additional_file_8_PCR_primers_for_EpiTYPER_MassARRAY_analysis

Genes (747): AMPD3, LPP, STAT1, PWWP2A, XYLT1, ADIPOR2, SLC12A7, PIP4P2, ARNT, GNA12, HSPA4L, TC2N, ARHGEF10, LAPTM5, UAP1, STK40, TAPBPL, USP47, MYB, PRKD3, TMEM177, OCSTAMP, BCAS3, BAHCC1, VAT1, NFIA, TIMP2, RNF14, WDR20, PROM1, CHD3, RCAN3, CARD11, LMTK1, LRRC27, ITGAE, SFTPD, JAK3, AGAP3, OSBPL10, MACC1, DOK3, DDX56, RREB1, IL32, SLC39A12, RFX7, NTNG2, TRAF5, IRF4, ZBTB14, XPO4, RPS6KA2, AVPI1, FAM107B, LIPN, PLBD2, RIC8B, VPS53, TAP1, IGF1R, COX19, TBCD, ATP2C1, ABHD2, SMIM14, TBC1D8, MAS1L, TRIM39, MAML1, ABCC2, PHC2, PMVK, ERG, ZSCAN9, CTNNB1, C3orf52, WDR46, ACTR1A, CLEC11A, COL11A2, GNG2, TLR6, SPIDR, LMO2, ZNF652, CAMKK2, SLC45A4, ZNF823, TNFRSF10C, SIRT5, HHEX, ZFPM2, S100P, MORC3, MMS19, MARCHF3, FAM174A, AGPAT4, SEL1L3, GPR84, UPP2, HOXB3, CXCR1, LTC4S, KIAA0930, RNF135, VOPP1, CMIP, SERTAD3, ANKFY1, ATP6V1E2, DHRS9, FAM219B, NIBAN1, IKZF4, MICU1, RAB31, XPNPEP1, SNCA, CLEC4A, TSPOAP1, CTSG, DOCK2, NEK7, C1orf54, NCOR2, PILRB, PCMT1, PRKCA, ZNF438, RNLS, PLCG2, LGALS2, HIPK3, SLC25A30, LAIR1, SLC51A, COL25A1, PDCD11, BABAM2, LTA, HLA-DMB, SUN5, MPZL1, KIF5B, SGO2, FHIT, ZNF552, PPP6R2, MCM2, RANBP9, DST, VPS28, TSPAN18, CDKAL1, SLC5A10, HIPK4, FMNL1, MSI2, FES, SLC43A2, ZC3H12D, ZBTB18, ID3, ARRB2, UBASH3B, INPP5D, MCU, HTRA1, KBTBD11, EPB41, ARAP1, PYCR2, CDK19, ACSL3, GRK5, TAOK3, GAK, SFXN2, ERI1, MAPKAPK2, TOLLIP, TP53RK, IL2RA, IGF2BP3, RNF39, FRMD4B, PPFIBP2, CPED1, LST1, ETV5, PACS2, TRPC4AP, VWA8, ASXL2, ATP10A, RPN1, KSR1, PITPNM2, SGMS2, MARCHF11, TRIM27, ZNF385B, ERICH1, WAC, HNRNPUL1, MIA2, CLXN, GAL3ST4, TVP23A, NR4A2, SULT1E1, PNPLA1, PEX5, PF4V1, GNG7, COL28A1, HCN1, NPFF, PELP1, USP24, SYNGAP1, CLCC1, FLT3, GHDC, USP3, PHAF1, XXYLT1, NARF, TRIM10, ACACA, SLC15A4, DYRK4, ZBTB25, GYG1, TPRA1, NCAPG2, MAP3K5, GRK4, RABL6, DDAH2, IL40, DCPS, SLC10A1, TEX12, ANKRD11, SLC20A2, ST3GAL3, VAMP8, PNPLA2, TSPAN13, CFAP53, HOXB2, RCBTB2, NOL8, RAB38, ARID3A, RAPGEF4, MINPP1, THADA, EHMT1, WDR45B, CEP162, TGFA, LYZ, FBXO42, DCAF17, ZDHHC14, MAP3K14, SIDT1, SLC38A10, COL18A1, DENND3, ACVR1, RAD51D, SPI1, ZNFX1, NR1H3, MS4A3, CARS2, CD3E, GTF2H1, NLK, AVIL, ARID5B, RAC1, RSPH9, MSRA, SYNJ1, ACAD8, FAM161B, SWAP70, ANKRD22, ERC1, TNFSF13B, DAZAP2, UBAC1, DCTN2, IFT140, NCOA4, GSG1, ADAMTS14, TNFRSF21, PDE6A, JAK1, HTR3A, SLC25A32, ARVCF, ZSCAN30, IL33R, KRT40, MGRN1, MRPL48, UBE2W, CACNA1C, SLX9, PILRA, AP1G1, SLC36A1, GABRR1, CERK, ATG7, PLAAT2, AMBRA1, KIAA0513, AADACL3, APBA2, MEFV, NADK, LGALS12, GMPR, BORCS6, SH3PXD2B, ANKRD33B, CUEDC2, CTSZ, SVIL, WDR1, FAM13A, PRG2, IQCE, ASAP1, SMG6, APP, HIF3A, MTHFD1L, CHD6, TBC1D16, TLCD3A, SLC44A2, AIF1, PTPN6, PBX3, SLC23A1, C4BPA, GHRL, CEBPE, LIMK2, CCDC9B, ITGAL, MAML3, RGS6, THRA, ABCC1, RASA3, LYRM1, NSFL1C, CXXC5, ZCCHC8, KDM2B, PIGY, PRKCB, TXNRD1, MOB3A, METTL24, GIMAP4, INTS6, PCSK5, SMCO4, CD302, YWHAG, CLINT1, CHD2, PRKAR1B, P4HA2, MYOM2, WIPF1, ROPN1L, CLU, SGK1, ELOVL3, MAFG, ETV6, TBC1D1, ENDOU, EIPR1, AGBL2, KLF5, CD3D, SLC2A5, NECTIN4, HPCAL1, PGD, MAP7, RTEL1, LYSET, SLFN13, PARVG, ROBO1, SPART, ANAPC10, GPR65, CUX1, PIK3R2, RAB11FIP3, SYPL1, FGF11, ZBTB20, VGLL4, SMYD3, ATG16L2, SUSD6, ERCC3, HFE, PPM1F, NAV1, ZNF689, PLAA, RNASE3, DTNA, CAMKMT, HECA, MFSD6, QTMAN, XDH, CCNY, NCF2, ZNF709, CHRM3, THEMIS2, PRTN3, CREM, SLC9D1, LTBP1, ATN1, PFKFB3, FBLN7, CD83, SETD5, VAPA, PRR7, MSRB3, B3GNT2, EIF3A, CD59, EIF4G3, RIN2, SLC25A24, ECE1, ESR1, KCNQ1, CD247, TMCC1, PLEKHB2, AP2M1, PLEC, EMILIN1, PTGER2, CDH23, MAP2K5, HHLA2, AMACR, ILRUN, TTLL5, EMC1, QTGAL, ACOT11, OSBPL5, SFMBT2, NCKAP5L, PLAC8, KIF13B, NEO1, ATP8B4, TBC1D10C, KIF5C, AHCYL1, SPRYD4, IL10, IPO9, HMGCL, EXOC1, ARHGEF3, IL21R, DNM3, KCTD2, COPS2, CASR, PRDM8, C1orf105, UBASH3A, SSBP3, PPP1R18, SHTN1, FBXO31, NLRP3, ARHGAP26, ARMH1, EMCN, NRP2, CBX5, E2F3, LZTS2, ADGRE1, METTL9, TNNI3K, CLEC5A, HTRA4, AHDC1, CHD9, P2RX1, GP9, RPTOR, KIAA0319L, HLA-E, JARID2, LY9, PRSS57, SEC22A, TUT4, FBXL18, CA13, TYROBP, IRX2, RGL2, GSTA4, FN3K, KIAA1549L, PIK3C2B, AARSD1, PPARG, NME7, SYNPO2, RAI1, FRYL, TMC1, LYN, SPG21, SERINC5, CDC25B, FNDC3B, TFDP1, ASPHD2, NFE2L2, TOMM70, WIPI2, NCALD, TAGLN3, ITGB2, CLCN7, PHACTR2, ELMO1, ENC1, EBF3, SEPTIN9, EXT1, SPMIP4, TRIM2, C11orf42, GP5, LCK, RAD51B, CHST15, GSTCD, DENND11, STK24, CNTRL, TNFAIP8, CARS1, C2orf68, NET1, SBNO2, ADAP1, PRDM15, RBM23, UMODL1, TCAP, TTLL4, FOXK2, DPYSL2, S1PR1, TEX2, ITK, CDYL, FAM171A1, SPATS2, EXOC4, INPP5A, FGGY, FBP2, PAPSS1, MACROH2A1, CD300LB, AHNAK, TRIM35, RCOR1, CTNND1, PNOC, ARSB, HEXD, BCL2, STK35, MSRB1, CAPN14, TSHR, DSE, TMOD2, HIBADH, RAB37, TGOLN2, AFF3, NOL4L, CRYL1, FUT4, CLRN2, ENTPD1, OLR1, SCNN1A, PDE7B, TRA2B, SESTD1, NRIP1, CYB5R2, NDRG1, ERN1, SLC24A4, ATF7, SERGEF, LRMDA, BHLHE40, EPHA4, IL19, NR1I2, CDC42BPB, EIF4E3, PRR16, SERPINB7, RERE, P4HB, EP400, FCGRT, LAMP3, GYPC, PSMB7, ST3GAL4, BMPR1A, HIP1, CD244, NFATC1, VPS37C, NFE2, SLC5A6, GNB5, TCN1, ATXN1, BRD4, TSBP1, SCHIP1, PRKAG2, IRX1, MAPK14, HDAC4, IGF1, N4BP1, CD80, PRTFDC1, ELANE, HIPK2, ZNF423, CAB39, IFFO1, RPS11, TLE1, COL23A1, ZFP36L1, TRIM38, GIMAP1, FRMD4A, NXPH3, KRT23, FOXK1, DNAJB12, RFX8, HCAR3, DNAJC5, RUNX1, GGT1, TMEM45B, PPP2R2A, ADORA2B, FCER1G, PRDM2, TRAF3, BANP, IL12RB2, DOT1L, ATP2A3, ETV3, DHCR24, MBOAT2, ZNF516, VRK2, RYBP, MTIF2, CPOX, TMEM120B, IFI16, PIK3CD, USP34, F10, THYN1, ZBTB16, MAEA, KIAA0753, STARD6, SZRD1, CD38, EPHB3, CHSY1, PXT1, KPNA6, ADGRG3, HK1, LANCL1, SLPI, RNF216, CREG1, APBB2, CYP7B1, ARID1B, NCBP3, CASP6, KLF3, CHLSN, TET2, TP53BP2
Column: 13148_2015_73_MOESM4_ESM.xlsx-Additional_file_4-Additional_file_4_Differentially_methylated_CpGs_in_the_eLF_group

Paper: PMC4393626
